Paper: PMC3907358
Gene lists read by software from the paper's tables and supplementary files (Rummagene). Names were converted to human gene symbols, whatever the organism studied; row order is not kept.

Column: pgen.1004134.s018.xls-Sheet1-Affected_GENE
Caption: most of which were rare. However 15 variants were enriched to low-frequency range (MAF>1%) (**Table S12**)  Putative protein product function affecting variants within 1 MB of the identified variants in 583 whole exome sequenced Finnish individuals.(XLS)  Click here for additional data file
Genes (52): ADGB, AFF4, ANKRD44, AP5Z1, C5orf15, CCDC150, CCNI2, CDKL3, COQ10B, EPC2, FBXL18, FBXO30, FOXK1, FSTL4, GDF9, GRM1, GTF3C3, HECW2, HSPA4, HSPD1, KIF3A, KIF5C, LEAP2, LYPD6, LYPD6B, MARS2, MMADHC, MMD2, MOB4, PAPOLB, PGAP1, PLCL1, RAB32, RAD50, RADIL, RBAK, RFTN2, RNF216, SDK1, SEPTIN8, SF3B1, SHPRH, SHROOM1, SLC29A4, SOWAHA, TCF7, TNRC18, UBE2B, UQCRQ, UTRN, WIPI2, ZCCHC10

Column: pgen.1004134.s012.xls-Sheet1-Gene_Symbol
Caption: 8.7×10−5. Strongest association for each variant are reported below and all eQTL results in **Table S6**  eQTL analysis results of correlating each genome-wide significant SNP to exon expression levels of genes < = 1 MB away from the index SNP.(XLS)  Click here for additional data file
Genes (52): ACTB, AFF4, ANKRD44, AP5Z1, C5orf15, CCDC150, CCNI2, CDKL3, COQ10B, EPC2, EPM2A, FBXL18, FBXO30, FOXK1, FSCN1, FSTL4, GDF9, GTF3C3, HSPA4, HSPD1, HSPE1, IL13, IL4, KIF3A, KIF5C, LEAP2, LYPD6B, MARS2, MMADHC, MOB4, PGAP1, PPP2CA, RAB32, RAD50, RBAK, RFTN2, RNF216, SEPTIN8, SF3B1, SHPRH, SHROOM1, SKP1, SLC29A4, SOWAHA, TCF7, TNRC18, UBE2B, UQCRQ, VDAC1, WIPI2, XTBD1, ZCCHC10
